Gene lists read by software from the paper's tables and supplementary files (Rummagene). Names were converted to human gene symbols, whatever the organism studied; row order is not kept.

Genes (29): AQP9, ASGR2, CD163, CES1, CLC, CYP1B1, DTHD1, DYSF, FAM20A, FCGR1A, HP, KLRC2, KLRC3, KLRC4, KLRC4-KLRK1, KLRD1, MERTK, MYBL1, NRG1, PPARG, RNASE1, RNASE2, S100A9, SERPINB2, SOCS3, STAB1, TCN2, TMEM176A, VSIG4
Column: 12967_2023_Article_4573.nxml--ID; 12967_2023_4573_MOESM1_ESM.docx-0-Genes; 12967_2023_4573_MOESM1_ESM.docx-4-Genes
Caption: Six ML algorithms (Fig. **4**)  Overall weights of six classification models were constructed to optimize the candidate diagnostic genesASGR2SOCS3AQP9PPARGRNASE1DYSFS100A9FCGR1AVSIG4STAB1MYBL1KLRD1ECRPTCN2FAM20AMERTKHPRNASE2DTHD1CLCSNORD20CD163NRG1SNORD45BCYP1B1KLRC2TMEM176ASLED1FCGR1A.2SERPINB2FCGR1A.1KLRC4KLRA1PMIR21CES1KLRC4-KLRK1KLRC3NRG1.1FMN1.1

Paper: PMC10612217
